Paper: PMC6127867
Source: Rummagene, which extracts columns of genes from supplementary tables. Genes are given as human symbols even where the study used another organism, and not in the table's order.

Column: v1.xml-Table_I-Unnamed_1
Genes (7): DISP1 CDON TGIF1 SHH GLI2 ZIC2 SIX3

Column: v1.xml-Table_I-Unnamed_2
Genes (8): PTCH1 SIX3 GLI2 SHH CDON ZIC2 DISP1 TGIF1
